Paper: PMC10875877
Gene lists read by software from the paper's tables and supplementary files (Rummagene). Names were converted to human gene symbols, whatever the organism studied; row order is not kept.

Column: 12935_2024_Article_3242.nxml-Table_1-Genes
Genes (5): PZP, NR0B1, ADH4, PON1, MMP10

Column: 12935_2024_3242_MOESM1_ESM.xlsx-Table_S2-Table_S2_Expressional_differences_of_LSGs_between_HCC_and_normal_liver_tissues; 12935_2024_3242_MOESM1_ESM.xlsx-Table_S3-Table_S3_The_LSGs_differences_among_different_HCC_subtypes; 12935_2024_3242_MOESM1_ESM.xlsx-Table_S5-Table_S5_LSGs_expression_comparisons_among_HCCs_with_different_risk_factors
Genes (138): AOX1, SLCO1B1, LRG1, APCS, APOC2, PLGLB2, APOC4, RNASE4, LECT2, TF, CPN1, PZP, CYP2A7, SERPINF2, RDH16, C4BPB, C8A, ITIH1, AKR1C4, CYP2B6, APOC3, SERPIND1, G6PC1, CYP3A7, ORM1, ALB, BAAT, SLC22A1, HMGCS2, FGB, HPX, PROC, ARG1, SERPINA1, NR1H4, SERPINA6, SERPINA7, ASGR1, TMPRSS6, SLCO1B3, INHBC, KLKB1, HP, ADH1A, HAO1, CYP7A1, CYP2D6, SERPINA3, C8G, SDS, F11, HSD17B6, SAA4, MASP2, PON3, GC, APOC1, A1BG, HPD, TDO2, CYP2C8, F2, SLC22A7, C9, SLC38A4, ORM2, TAT, GYS2, OIT3, SLC10A1, UROC1, SERPINC1, ITIH4, ADH6, UGT2B10, CYP3A43, APOM, MAT1A, C4BPA, VTN, FGL1, ITIH3, APOH, CYP2E1, CPS1, CYP2C9, FETUB, C6, PON1, HPR, CPB2, F12, PLG, AKR1D1, SLC27A5, RBP4, LBP, AHSG, ADH4, SERPINA10, HGD, ASGR2, APOA1, APOA2, SULT2A1, ANG, FMO3, FGA, AMBP, ANGPTL3, C8B, TFR2, F9, PROZ, FGG, SPP2, AGT, CYP2A6, F13B, AFM, SAA2, CFH, NR1I3, HABP2, AGXT, CES1, CRP, MST1, UPB1, HRG, C3, COLEC10, UGT2B4, KNG1, ITIH2, CTH, LIPC, C5

Column: 12935_2024_3242_MOESM1_ESM.xlsx-Table_S4-Unnamed_1
Genes (104): C8A, RBP4, C8B, CYP2E1, C6, UPB1, APOA1, SULT2A1, AOX1, TMPRSS6, PON1, APOM, SLCO1B3, G6PC1, HABP2, RDH16, LBP, LIPC, CYP3A7, ITIH3, TDO2, AFM, C3, F9, OIT3, AGT, AMBP, CRP, ORM2, CPS1, NR1H4, SERPINC1, VTN, SAA4, LECT2, C4BPA, CPN1, ARG1, ADH4, SERPINA7, AHSG, APOC4, SERPINA3, PROC, FETUB, SLC10A1, C9, ORM1, TAT, F12, A1BG, CYP7A1, CYP2C9, PZP, HRG, PLG, SLCO1B1, SLC27A5, AGXT, SPP2, TF, AKR1C4, CYP2C8, HPR, MAT1A, APOC1, ADH1A, SDS, HAO1, UGT2B4, KLKB1, FGB, ALB, C5, MASP2, APCS, AKR1D1, C8G, FGA, APOH, F2, ASGR1, TFR2, ITIH2, HPD, APOA2, SERPINA6, LRG1, CYP2B6, GC, MST1, CYP2A6, HSD17B6, COLEC10, APOC2, PON3, F13B, F11, APOC3, PROZ, HPX, HGD, GYS2, INHBC

Column: 12935_2024_3242_MOESM1_ESM.xlsx-Table_S11-Table_S11_Prognostic_effects_of_LSGs_and_HCC_subtype-specific_genes
Genes (279): LHFPL3, NOTUM, F11, SH3GL3, CSN2, PDX1, PNCK, MST1, CRP, UGT2B4, MUC5B, RASL10B, SAA2, SULT4A1, APOC1, SERPINF2, PITX1, ORM1, SLC12A1, PTGFR, ITIH2, PAGE4, ANG, ANKFN1, USH1C, CPS1, TDO2, SLC13A3, PRAMEF4, SLC22A11, LYZL2, GNG4, TFF1, CPLX2, HSD11B1, MAT1A, SLC6A2, SSTR3, NR0B1, SLCO1B3, TINAG, FAM110C, A4GNT, GLS2, AVPR1A, FGB, RTP3, HRG, ANGPTL3, TMEM92, CYP2B6, LECT2, VTN, AFM, TTC36, PROC, PGC, CYP1A1, C8A, TFR2, CYP3A4, GYS2, ALDH3A1, C6, PLA2G2A, WFDC2, NTS, PSAPL1, ZIC5, IP6K3, SAMD5, F13B, DKK4, TM4SF20, RASAL1, HMGCS2, KISS1R, TEDDM1, APOC4, PCSK1N, SLPI, BAAT, HABP2, SERPINA1, MNX1, ADH1A, CYP8B1, SERPIND1, ORM2, CYP2A13, SLC22A1, ARSF, CA9, APOC2, PRAMEF10, STMN2, RNASE4, CBLN4, TMPRSS6, NKD1, SPACA1, CES1, APOA1, FGFR2, APOH, SYT13, CTNND2, UPB1, CYP2A6, F9, HOXB13, ADH4, CNDP1, MMP10, MASP2, UROC1, CDH22, SLC22A12, SMR3A, INHBC, LBP, CCL16, AKR1D1, SERPINA10, RDH16, SDS, MYH4, ASGR2, SLC22A7, SLC34A2, PLGLB2, DMKN, AGT, SNTG1, SLC10A1, KLHDC8A, SPINK4, SLC27A5, FAM3B, COLEC10, SLC38A4, RSPO2, ARL14, ITIH1, LUM, EPCAM, LRRC52, SPACA7, AGXT, AMBP, SRD5A2, SPP2, IL20RA, CTH, C4BPA, ITIH3, C8B, AHSG, SFRP5, ITIH4, APOA2, KCNU1, CDH17, KLK4, FGG, TF, KLKB1, ASGR1, HEPACAM, KNDC1, SERPINC1, CFH, DMBX1, SLCO1B1, HPX, CYP7A1, ALB, OIT3, HPD, PON1, ARG1, B4GALNT4, SERPINA7, RHBG, C9, CPN1, PZP, CYP2E1, CYP2C8, MFSD2A, CYP3A43, APOM, TMC5, SAA4, AKR1C4, VNN1, A1BG, CTNNA2, PLG, RBP4, PF4V1, SSTR5, CYP2D6, KCNF1, C8G, NR1I3, PRAMEF9, HPR, LIPC, ODAM, ADH6, C3, GCK, UGT1A4, UGT2B10, SLC6A14, REG3A, AOX1, KRTAP5-5, SYT9, G6PC1, SERPINA3, GLYAT, CYP2C9, LGR5, HAO1, CLDN2, CXCL6, DMBT1, HSD17B6, SERPINA6, ASPG, CPB2, FXYD2, FGL1, GLUL, HAO2, TAT, HPGD, CYP1A2, NPBWR1, FMO3, DUOXA2, NR1H4, CYP2A7, PROZ, GC, HAL, FGA, AGR2, THRSP, RGSL1, F12, PON3, CACNG4, S100P, REG1A, PRSS3, WNK2, HOXC10, SULT2A1, HSD17B13, CYP3A7, APOC3, KNG1, HGD, PRAME, F2, C4BPB, C5, AQP9, LRG1, ADCY8, AQP6, APCS, FETUB, HP, TRHDE, SAA2-SAA4

Column: 12935_2024_3242_MOESM1_ESM.xlsx-Table_S13-Unnamed_1
Genes (8): TOP1, IGF1R, ALK, EGFR, HDAC9, ZHX2, TUBB1, MAP2K7
